Source: Rummagene, which extracts columns of genes from supplementary tables. Genes are given as human symbols even where the study used another organism, and not in the table's order.

Genes (5): POU5F1 CD44 SPP1 PROM1 GAPDH
Column: ijo-55-01-0045.nxml--Gene
Caption: GAPDH serving as the internal reference. The sequences of the primers are provided in **Table I**  Primers used for quantitative PCRlnc-PKD2-2-3CD44CD133OCT4GAPDH

Paper: PMC6561618
